Paper: PMC4770826
Source: Rummagene, which extracts columns of genes from supplementary tables. Genes are given as human symbols even where the study used another organism, and not in the table's order.

Column: v1.xml-Table_1-Gene
Genes (25): ABCC9, ALPL, CHST3, FAM20C, FBN1, FGFR1, FGFR2, FGFR3, GLI3, IFT122, IFT43, IHH, IL11RA, MEGF8, MSX2, OSTM1, PHEX, RAB23, SH3PXD2B, SHOC2, SKI, TGFBR1, TGFBR2, WDR19, WDR35
